Paper: PMC9110721
Source: Rummagene, which extracts columns of genes from supplementary tables. Genes are given as human symbols even where the study used another organism, and not in the table's order.

Column: 41420_2022_Article_1005.nxml--Expression_of_miR-20a-5p
Caption: the above-mentioned cancers, miR-20a-5p also exerts a regulatory effect on many other cancers (Table **1**)  Regulation of miR-20a-5p in cancerHMGA2↓RUNX3Jak1PPP6CTGFBR2SDC2RRM2TNFRSF21ATG7
Genes (6): ERBB3 KIF26B RUNX3 SOX4 SRCIN1 STAT3

Column: 41420_2022_Article_1005.nxml--Target
Caption: the above-mentioned cancers, miR-20a-5p also exerts a regulatory effect on many other cancers (Table **1**)  Regulation of miR-20a-5p in cancerHMGA2↓RUNX3Jak1PPP6CTGFBR2SDC2RRM2TNFRSF21ATG7
Genes (8): ATG7 HMGA2 PPP6C RRM2 RUNX3 SDC2 TGFBR2 TNFRSF21
